Paper: PMC11895233
Gene lists read by software from the paper's tables and supplementary files (Rummagene). Names were converted to human gene symbols, whatever the organism studied; row order is not kept.

Column: 13059_2025_3523_MOESM2_ESM.pdf-0-sgRNA
Genes (19): ABL1 ALK BCR DNMT1 EML4 EMX1 EPHA3 EPHA8 FANCA NCOR2 PPP1R2 PRNP RNF2 RUNX1 SPACA7 TMPRSS2 TNRC6C TOP3B VEGFA
